Paper: PMC12045986 (part 3 of 4)
Gene lists read by software from the paper's tables and supplementary files (Rummagene). Names were converted to human gene symbols, whatever the organism studied; row order is not kept.

Column: 12276_2025_1440_MOESM3_ESM.xlsx-Endothelial_cell-gene
Genes (1486): FAM135A, EIF3I, BEX3, CD2AP, PECAM1, FAR2, SPARC, SELP, TNFRSF6B, HIPK3, RPL37, SLCO3A1, MFAP3, CARHSP1, RGS3, EPN2, SPTBN1, IL3RA, EEF1A1, DACH1, LDLRAD3, PHKB, PNP, RIMKLB, ADIRF, SASH1, CACNA1C, SNRK, HACD3, EXT2, PLXND1, MSRB3, ACACB, PDGFB, CEP68, MACF1, MAP1LC3B, CRYBG3, TSPAN9, ANGPT2, MAP1B, JAM3, MYO1C, MAP3K3, CD59, SEPTIN2, MBNL2, SESN3, RGS12, NOTCH4, CSNK1E, ICAM1, GNB4, NHSL2, DENND4C, MT-ND5, MYH9, PLCB4, EXOC4, SLC25A27, FARP1, MCU, SLCO2A1, GIMAP5, MIPOL1, CRACDL, TCEA2, STOX2, CPNE5, SNTG2, PLCB1, LIMS1, GFOD2, MGST3, KL, UTRN, PMP22, PRMT1, PTPN12, BMX, FZD4, CRIP2, AFDN, TUBB, RNASE1, RAPGEF5, HAPLN3, ITGB1, RALB, LRRC32, TEAD1, ST3GAL6, SOX13, BCAM, IGFBP3, RNF7, CC2D2B, SPAG9, BTF3, BCAP29, LRRC1, RRBP1, FKBP1A, EVA1B, COQ8A, CCNYL1, SOX7, DDAH1, NET1, CTHRC1, SHC1, THBD, UACA, DLL4, TNFAIP1, YBX1, ITGAV, FAM78B, KDR, ZNF83, CLIC2, CD34, MMP16, DLG2, YAP1, FAM110D, HSPA12B, ZNF280D, ADD1, SLK, LDLRAD4, TCEAL4, NEK3, NSRP1, SPARCL1, HDAC7, TGFBR3, SPTLC2, PGM5, LDLR, TBCD, TEAD4, YPEL2, DYNC1I2, KLHL14, BCAR3, GIMAP8, ARHGEF28, RPL23, POMP, ETS2, IL15, IMMP2L, RAC1, CUBN, LIMA1, CDC42EP3, AGBL3, NTN4, MMP28, POLR2L, TNS2, NBDY, ERG, SLC1A1, BCL6B, GIMAP1, SNTB2, PARD3B, CD151, GNAI2, TMEM44, EIF3E, ZMIZ1, RASIP1, CAV1, JMJD1C, PLVAP, MPDZ, KLC1, CAMTA1, SPINK5, HSPB1, ITGA3, EML1, RPS17, CCNY, SAMD4A, PTPRG, HTRA1, FADS3, LRRFIP1, GSN, NUCB1, AHI1, AOPEP, MRRF, LUZP1, PTPRM, MYCT1, NREP, TAOK2, C1orf21, NIBAN2, DEPP1, TBC1D4, OSBPL1A, NASP, RHOU, CLDN15, TFPI, KCNMB3, LPCAT2, HEG1, LPCAT4, EEF2K, SFMBT2, PLD1, GRAMD1A, SYPL1, RBFOX2, GIT1, LDB2, SLC35D4, COL18A1, ODF2L, PLPP1, UBAP2, MYRIP, CALCRL, DNAAF9, RCAN1, HSP90AB1, MECOM, MLEC, NFIC, TCF4, NHSL1, TNFRSF10D, MTHFD1L, ABCG1, FAM107A, NCOA7, FRYL, SHROOM4, NPR1, WWC2, GPIHBP1, ENG, PKIG, RACK1, SH3BGRL2, FAM124B, CAMLG, IFI16, SERPINH1, PON2, FGF13, EMP2, RPL32, FZD6, ARL13B, MARCHF3, PKP4, BAIAP2L1, ARMH4, PTPRE, RPS6, SBF2, IFI6, MAP4, CXCL12, ESD, CFAP36, IGF2BP2, APOLD1, NFE2L1, GARRE1, TDRD10, SAV1, PLAT, RPL5, TIMMDC1, PLA2G4C, ELN, SDCCAG8, ARHGEF15, RBM17, SLC3A2, RNF217, NALF1, FLOT1, ADAMTSL1, STING1, GBP4, CX3CL1, EXOC6, NRARP, TNFSF10, MT-ND3, ACVRL1, VAMP5, NAV3, GNG12, GPR146, LIMS2, UBE3D, MYLK, PRSS23, ARHGAP31, LRP5, DCHS1, PDE4D, EHD4, MTMR2, FLI1, MGLL, SCN1B, CACHD1, ESAM, UBE2E2, SCARB1, UPF3A, ACE, SNCG, PHACTR4, PPP1R14B, SELENON, DPYSL2, CSGALNACT1, S100A6, TRIM5, RIGI, ITPR3, SPIRE1, RSU1, NRN1, CSF2RB, GLIS3, PHF14, EGLN1, CNOT12, KANK3, DUSP6, C21orf91, TRIQK, POLK, CMIP, PDLIM5, PDE2A, POLE4, ENTPD1, MLKL, PRKAR1B, SERPINB6, KTN1, KIFC3, MRPL33, TCF12, CDC37, IFITM3, IGFBP7, NOTCH1, ROCK2, RERE, TNXB, PEA15, NLK, PRPSAP1, EEF1G, ABL2, BMPR2, ENY2, DNAJB4, TRIOBP, CD200, ICA1, ITGA5, NRIP1, PLS3, SH3PXD2B, CARD10, SAMD5, TCF7L1, CTNNA1, ATF7, IFI44L, TM4SF1, PRKD3, TRPM6, ARHGEF3, HOXD8, LPAR6, HLA-E, BIN3, CAPZA2, PLAAT3, PPP5C, SNRPE, PPA1, PPP3R1, ITM2A, CYYR1, CDR2, PCBP2, SYNE2, LEPR, TSHZ2, PER3, PCDH17, MAPK11, IQCK, STARD8, GALNT18, ASXL1, RNF144A, CCM2L, COBLL1, OSMR, YES1, SWAP70, NEURL1B, DHX15, RAMP2, SUN1, CCN2, NQO1, LGALS3, CCDC149, SH2D3C, HMBOX1, PROS1, PXDN, PRKD1, PLEKHG1, RPS18, RPL26, SNAP25, CCDC85A, CFDP1, GOLM1, INHBB, MSRA, BTBD3, C1orf54, EGFL7, ARHGEF10, ANGEL1, FSTL1, GAB1, ZNF366, TSPAN13, PARVB, FDPS, CCDC85B, GRK5, HEBP1, CAMSAP2, COPRS, CAPNS1, DPH6, PALM2AKAP2, MRPL17, CCDC69, ABO, TSPAN14, ANKRD10, EI24, AFAP1L1, TINAGL1, FXYD5, ROBO1, EXT1, CDC42BPA, AK1, ITIH5, PSMB5, PDZD2, TMOD2, GNA14, EID1, SMAD9, CADPS2, AQP1, IFI44, ITGA10, PHLDA1, ZNRF1, IFT43, TBX1, RPH3AL, TTC7B, SERBP1, IL33, ATF4, ASPH, PTMA, MGST2, AKT3, KLHL3, CLEC1A, ADAMTS9, PLSCR4, IKBKB, SRGAP2, C7, HLF, SCP2, CCDC50, TCEAL9, LRRC8A, SMIM10, LOXL2, RTRAF, PDE7B, FAM124A, JAG1, GIMAP6, DUSP23, GIMAP7, RP1, SSH1, FLRT2, FOXC1, EIF4G3, P3H2, TNS1, AHCTF1, MET, FAM167B, KIF13A, ACER2, IFIT3, MT-ND1, BCL3, THSD7A, VIM, PKN3, ELF2, EEF2, PIK3R3, PML, CARD8, ANKS1A, MANSC1, CDH13, RAPGEF3, RPL15, RPS28, FGD5, PLSCR1, APP, SH3D19, PREX2, TDRP, HYAL2, NDUFA12, FOSL2, SLC29A1, DNASE1L3, YWHAG, STARD9, TM4SF18, DRC8, ELOVL7, SEPTIN10, ZFYVE9, MTCL2, RPL37A, MARCKSL1, RPL7, POLG2, TLN2, NAV2, MICAL3, SULF2, SMARCE1, WNT2B, DIAPH2, EFNB2, TGFBR2, WDFY1, INPP1, RPL8, IFI27, ABCD4, ID3, DDAH2, LRATD2, LEPROT, DYSF, FER, RRAGA, TMEM14C, PTK2, RNF122, CDC42BPB, EBF1, PRCP, KLF2, TUBB6, SHISA5, NTAN1, TRIM47, IQCJ-SCHIP1, EPHA4, PPM1F, HSPG2, ITGA9, FAM241A, FCGRT, ZSWIM5, AAMDC, ASAP1, NOVA2, CARMIL1, TMEM109, FAM43A, ARL2, ITPRIP, IFITM1, PODXL, LRMDA, HACE1, ZNF462, FEZ2, EMCN, PRELID2, SELE, ATP1A1, ABLIM1, BNC2, BATF, RCBTB2, SPATA6L, LMBR1, HLA-DQA2, RUSC2, EFCAB13, NEDD4, DLL1, SLC30A1, STAB1, BMAL2, SLC25A25, GHR, AFF1, MEF2A, GPRC5B, ABLIM2, ZNF423, LAMA5, FAXDC2, CSNK1A1, ENPP2, SYNPO, LHFPL6, KLHL5, SELENOW, ESYT2, SEMA3A, HIVEP1, FNIP2, SLC2A3, CD40, VWF, PHACTR1, PTBP2, ASL, BAZ2B, PLPP3, PELI2, STXBP1, ARRB1, PCCA, CDC50A, CEP112, RFX3, SEC11A, EIF4B, NACC2, SLC25A3, DHRS7B, UHRF2, CAVIN3, KLF4, SDCBP, MX1, TJP1, WDPCP, TTC19, STK3, NR5A2, GOLIM4, RAPH1, DOCK4, TMEM219, NKTR, ARHGAP29, PIR, ADAM15, CYB5B, DOC2B, RYR2, KALRN, TEAD2, TXNIP, MT-CO3, UGGT2, MAP3K11, FKBP9, PITPNC1, JCAD, SPHK1, RPL34, LAMA3, CTSH, MCUR1, ADARB1, SBDS, EXOC6B, SLC35G2, HSF1, ANO10, PITPNB, MPZL2, SHROOM2, IKBIP, ARL4A, KIAA1217, SEMA6B, ZBTB16, SCGB2B2, FLNB, NAA38, OLFML2A, CST3, LSR, TTLL5, KCTD12, TCF7L2, RIN2, ITPRID2, KLF7, TMCC3, PLOD2, BACE2, SYNE3, ENAH, IL17RD, RPL29, CAVIN2, ADAMTS6, PPP2R5A, TBC1D15, PTCHD4, MRTFB, XAF1, RELL1, FIS1, MYO1B, RALGAPA2, PLEKHA7, RBP7, SSBP3, RAPGEF2, SEMA3F, RAB11FIP5, FNBP1L, VAT1, FAM89A, FBXO31, RPLP0, RGL2, TNFRSF1A, CCL14, GABPA, MYO15B, RBP5, ARAP3, CTPS2, HDGFL3, RPS27L, HOXD3, GNAS, ABCC4, CPNE8, BICD1, NRP1, UFD1, LAPTM4A, CNN3, BSG, TEK, RNF115, PRDM5, MEOX1, LCN6, CDH5, CHD9, FAM114A1, IGFBP2, JAM2, GJA1, SNX3, MAGI1, TSPAN7, C5orf24, PLEC, AASS, C1orf115, GBE1, NPAS3, MPRIP, MT-ND2, NME2, CHMP3, EIF4A1, ESR2, PEAK1, F8, LAP3, DYNC2I1, SOX18, TNFRSF10A, TECPR1, SYT15, SCARB2, INSR, CMTM8, FGD6, KIAA1671, APPL1, SMAD1, FBLN2, MYO1D, NECTIN2, JAG2, KCTD3, AFAP1L2, MAOA, PCDH1, PRKN, NUDCD1, ELK3, PBX1, EPHX1, EBPL, ZNF608, SIK2, TSPAN15, MYO10, SHE, TBC1D12, SPATS2, MAP4K4, ZNF532, ABCB1, BCR, MYO9A, ZFYVE21, ADGRL2, NID1, APOL1, PCMTD1, CPNE2, OLFM1, TACC1, LAMB1, SNED1, LTBR, VWCE, MEF2C, IL6ST, GUK1, NNMT, NES, MCFD2, ARL15, NUAK1, ARMCX4, SHB, PPP2R3A, CALML4, REV3L, RPL17, CLU, ATOX1, AGPAT5, EMP1, TIMP3, CNTNAP3B, DNAJC18, MLPH, UGCG, EIF2AK2, CASP10, LRP6, NSUN6, MAGI2, TMSB10, C2CD2, ATN1, PDIA5, ACKR1, PTPN14, ADGRG6, IGFBP4, GADD45A, VWA1, LAMC1, TAGLN2, PDK4, CRBN, FOXP1, TNPO1, AHNAK2, A2M, TRIM44, TMC1, IGF1R, PACS2, RPS2, GIMAP4, PTPRB, SPRY1, FRMD4A, RB1, RASA4, EBF3, SH3GLB1, ANKRD29, PYURF, MYO1E, NACA, ZDHHC17, HERC2, NIPAL2, CALCOCO2, FOXO1, ORAI1, SH3BP5, GNS, ATXN2, RAPGEF4, ATXN3, GNA11, RBMS2, TANC1, TMTC1, OSBPL5, GCNT2, ST6GALNAC3, TAMALIN, USP22, MAPK3, ACER3, PTTG1IP, ICAM2, ZCCHC14, MATN2, CPXM2, DERA, LAMA4, RPS4Y1, RAI14, TMEM87B, TPD52L1, SLC35F1, TMOD3, PRRG1, CHODL, ARHGEF12, AGAP1, PAM, CYTL1, IL4R, FBXL7, ADCY4, OPHN1, ZFPM2, COL4A1, STEAP1B, MAGI3, HIP1, STAU2, COMMD10, LYPLA1, OAF, IFT88, RCN1, ME3, HES1, NCKAP1, TMEM204, FAM120B, NOP53, HADHA, NHERF2, MTUS1, FILIP1L, WASF2, RPL22, SLC39A1, WWP1, DISC1, GPHN, TMEM184B, MCTP1, RPS26, COL15A1, SELENOM, USP53, GINM1, HDAC9, IL15RA, SMAD5, SH3RF3, TMEM88, ERICH1, MT-CYB, RPL10A, DOCK6, DSTN, CYP1B1, ZNF638, USP12, RHOB, ATP8B1, APLP2, DLGAP4, SCML1, NRP2, GIPC2, NARF, PALMD, MYO5C, EDN1, CCDC68, ELMO1, CTNND1, AKR1C3, IPO11, DNAJA1, CTNNAL1, TAX1BP3, RFLNB, PLXNA2, KCNN3, LAPTM4B, RPL12, BMERB1, TMEM255B, SEM1, EPS8, FAT4, UCK2, BBS9, CNTLN, ITPKC, VCL, RPL36A, NXN, ZHX3, CLTA, CPLX1, RNF180, CD109, PXN, DAB2IP, DOCK1, MOB2, CDC27, RPL3, MAP2K5, RPS6KA2, S100A16, SH3BP4, FBXL2, CTNNB1, FMNL2, TLL1, PKD2, COX7A1, EVA1C, PTMS, KLF8, BNIP2, RASGRP3, TCN2, DELE1, PRKD2, TACC2, ATOH8, TESC, RHOC, TPM4, FMNL3, STC2, ADIPOR2, NDRG1, TSPAN12, ZBTB8A, EPAS1, ZDHHC14, MTARC2, DGKH, TACR1, BZW2, CTIF, IRAK3, FAM219A, LARS1, RPL36, PARP14, USP6NL, RASGRF2, ITGB1BP1, THSD1, SLC25A13, EXD3, LMCD1, TIE1, PALM, UNC13B, FCHO2, ASRGL1, CASKIN2, SLC25A29, EHBP1, MYC, RAB3C, STX12, DBN1, ST8SIA6, FAM171A1, ATL3, MMRN2, RPL24, ATP11C, CYB5R3, PROCR, SORBS2, PROX1, TSNAX, CTTN, LIMCH1, APCDD1, PALD1, LIFR, ARGLU1, FAM13C, DYNLT5, DIXDC1, NR3C2, SOX4, LAMB2, ID1, MSN, FAR1, WDFY3, CDK17, PEAR1, SERINC3, FRMD4B, GNG11, SIPA1L2, CHN1, CRTAP, ITGA6, A4GALT, ITGB4, ENDOD1, UVRAG, TASOR2, S100A10, ATP11A, BTBD7, ADM5, HECTD2, LARGE1, EOGT, FRY, HOXD9, ZNHIT1, COL23A1, SH3RF1, FERMT2, ARHGAP23, LEF1, FANCL, GRB10, SPNS2, MXRA7, ECE1, SERTAD1, AIM2, BEND7, SLFN5, KBTBD2, HLA-DRB5, RUNX1T1, PIEZO1, CACNA2D1, CDC42EP5, PRTG, GFOD1, PIM3, ANKRD17, CFI, EPB41L4A, ERC1, RPS4X, LHFPL2, EIF4G1, EPHB4, ST13, VEGFC, CAV2, FLT1, SRGAP1, NOD1, PES1, DOCK9, CD74, NFIB, PPP3CA, NDST1, RDX, LRIG3, CHD7, CFH, LRRC28, PIK3C2B, HBEGF, YWHAE, ITGA2, STOM, TSHZ3, TRIO, PEF1, RPGR, CLIC4, CNKSR3, PRICKLE2, RPS24, CRIM1, VEZT, DIPK2B, CD320, ZEB1, RABGAP1, GGT5, RPS13, RRP12, CHSY1, VCAM1, LMO2, CYGB, ZNF521, NOS3, RNF220, IL1R1, HECW2, NAALADL2, ERF, PKD1L1, CDKN1A, EEA1, RBM3, DAAM1, TMEM135, TTC28, FKBP10, POSTN, ADAMTS1, PPP4R1, KLF9, CD93, CLOCK, SOX17, WWTR1, ANO2, LCORL, SCARF1, DIPK1B, NAV1, GNAQ, ANXA2, EFNA1, ZNRF3, SVIL, TSC22D1, APBB2, SLC41A3, MYOF, TSPAN4, PPFIBP1, TCIM, MYO18A, SYBU, PPP1R13B, ADGRF5, RUFY3, PITPNM2, CD99, MT-ATP8, RILPL1, ABCG2, FSCN1, GULP1, PLA1A, MCF2L, WARS1, MYO6, MALL, CAVIN1, TLE1, AFAP1, NFIA, ACTN4, PPM1D, TJP2, NUDT14, DNM3, TMEM150C, BRI3, TSPAN18, FBL, BAG3, LRRC8C, FTO, ITM2B, VAMP3, PLEKHA1, TMEM273, ARL2BP, RPS9, PICALM, GMDS, RAMP3, CAST, RFTN2, PRXL2A, ANKRD26, HYAL1, LHX6, ADGRL4, PCGF2, ZNF385D, ZNF251, NUMA1, MKLN1, PARVA, HIF3A, HRH1, PDE8A, YBX3, GAPDH, SPC25, RIPOR1, DIP2C, NEBL, VGLL4, PIK3C2A, PDLIM1, STARD13, PINK1, CMSS1, LRCH1, MMRN1, CNRIP1, RBMS3, EEPD1, BCAR1, ZBTB7C, RAB13, FAP, CCDC178, SEMA6A, CPT1A, EHD2, CTBP2, ELOC, RPL35A, PLK2, SRP14, PPIC, CCDC3, RPS23, ROBO4, NR2F2, DLC1, DNAH14, HHEX, TPM3, GPM6A, MGMT, SHANK3, NLGN4Y, ECSCR, ARHGAP17, MAST4, CD81, MCAM, RBPMS, CDA, MLLT10, DCLK2, VASH1, PDCD6, AMOTL1, FILIP1, HIBCH, RPL11, FBN1, HLA-DMA, CLDN5, LYST, SYNJ2, DYNC1LI2, CBR4, RFC3, S1PR1, S100A13, PDE10A, SEC14L1, ABLIM3, FRMD3, SPTAN1, TNFRSF10B, MAP4K3, UPP1, RHOJ, SOCS2, TGM2, LATS2, CDC42EP4, OSBPL10, MINDY4, COL4A2, CYFIP1, SLCO2B1, FOXK1, ACTN1, HDAC8, AHR, SOCS3, FABP5, YWHAH, ZBTB46, MGAT4A, CTTNBP2NL, GASK1B, HSD17B12, ASAP2, CLEC14A, PPP2R2A, NPDC1, HLA-DRB1, KYNU, SNCA, USHBP1, RASAL2, TRIM56, CSRP2, PRKCH, RPS8, LMNA, NOSTRIN, CRK, APOL3, AHNAK, PLCG1, FANCC, PTPRK, NOVA1, CCDC85C, ADGRG1, ZBTB20, GSE1, MT-ND4L, TBC1D30, PDE9A, RUNDC3B, SRSF4

Column: 12276_2025_1440_MOESM3_ESM.xlsx-VSMC-gene
Genes (1533): TUBA1C, NCS1, PLEKHG3, ARHGEF9, TCF7L2, DENND5A, GULP1, RASGRP2, PON2, SYTL2, SMC6, ATN1, CACNA1H, DRC8, LEPROT, CCND1, ARHGEF12, VPS45, ADAMTS9, PARVA, RSU1, C1S, PLEKHH2, AEBP1, COMMD1, RUNX1T1, EDIL3, TCEAL9, LTBP1, ARHGEF7, ARHGAP42, MTCL2, FXYD1, DPH6, COL6A3, PCCA, ZSCAN18, AKAP6, RSRC1, ANK2, NDUFB2, GJC1, RERG, MICOS10, DLGAP4, TLN1, ENAH, COBLL1, FSTL1, SLC12A2, ADAMTS2, GPC6, LAPTM4A, HRH2, SCML1, PRKN, MTHFR, RIPOR3, MCAM, PLEKHH3, PEBP1, DAAM2, DST, HDDC2, MT-CO1, SLC25A25, GPHN, SCPEP1, C1RL, GRK5, MYL6, ZNF608, EIF4A2, NMD3, KLC1, NUDT4, DMPK, ADAMTS1, C12orf57, SEPTIN10, ATE1, NTRK2, SOCS2, GPR161, IGFBP6, SOD3, ADGRA2, ITGBL1, NAALADL2, AP2A1, SORT1, CRIM1, ROCK2, PROS1, PHLDA1, RGS5, CACNB2, EVA1B, NPY1R, HIBADH, FMC1, SLIT3, ADARB1, MGST2, PDE8B, PCOLCE, ALDH7A1, NDUFV3, PDGFRB, ECRG4, ASAP2, SNRK, ECI1, OSMR, SH3RF3, MAGI2, SPARC, DEGS1, NR2F2, MYLK, UBTD2, PCYOX1, NBEAL1, IFT43, RIN2, ANKRD10, DDR2, NUDT3, METTL15, CCDC3, ZDHHC14, APBB2, SPEG, TBL1X, CX3CL1, ARHGEF2, PKD1, PPP2R3A, TRNP1, PRDX2, VEZT, ZHX3, CTDSPL, ACTG2, ARHGAP32, CNTN4, ARHGAP10, OSBPL1A, GUCY1B1, DNAJC8, CYB5R3, DMD, ADD1, AK5, VDAC3, GPM6B, WASL, RNASE4, LARS1, ARHGAP5, SEMA5B, DYNC2LI1, ZNF428, ZFYVE16, ZNF322, LRP1, MT-ND4L, RTN4, EI24, SMIM10, FOXC1, GP1BB, FMO3, RGS16, CSRP2, BLOC1S1, ZNF521, LURAP1L, PLEKHA4, GPI, FIGN, CBX5, FBXL3, NDUFB10, TCIM, ZBTB7C, LIN7A, OAF, ADRA1A, FER, CCDC107, APP, MYOM1, NES, PHPT1, KHDRBS1, EGFR, LGI4, PIN4, EID1, MRFAP1, CYFIP1, HES1, MEF2C, AHDC1, COXFA4L2, PLEC, MTUS1, HDAC8, MYOCD, YWHAQ, TNFSF12, FBXO32, UACA, RUFY3, KIFAP3, PTGR1, NBEA, PTMS, ARMC2, CSF1, MYADM, TMEM18, SCIN, MGLL, RHOC, KLHL23, TUSC3, TSPAN9, SRRM2, LRP11, GFPT1, TACC2, STARD13, RBPMS2, UBE2E1, C11orf96, TCF7L1, MYL6B, ZNF703, SOX13, FRY, SLCO3A1, NFE2L1, AOC3, KIAA1328, ZFP36L1, IGFBP2, PARD6G, ZNFX1, MYH9, CDH6, HTRA1, TRAK1, UBR3, DBNDD2, SMURF1, L3MBTL4, DDX1, PTH1R, RBBP7, EPHA2, MAP1LC3A, NT5DC1, MYO1E, SLC7A2, FKBP10, SPART, F10, LRMDA, B3GNT2, LGALSL, DLC1, GADD45GIP1, DAG1, TNC, KANK2, SASH1, SPRED1, OLFML2B, PTGER3, CD81, COLQ, DEK, CCN1, DGKH, AEBP2, SCMH1, MFGE8, TBX18, RRAGA, TCEAL4, NBL1, MICOS13, CAPS2, PRKAA2, PPFIBP2, ANO1, JUN, ARSJ, MT2A, KCNJ8, CPE, SMAD5, CAVIN1, USP22, PSMC5, NCKAP5, VASN, PHKB, RCAN2, ATF3, VGLL4, NDN, HIP1, NREP, CFH, TMEM47, LZTS2, LTBP4, ITGA3, SEMA5A, RAB13, GADD45A, SUMO2, ITGB1, PTGIR, FN1, SPECC1, EEPD1, SERPINB6, RTL8C, PTMA, TSC22D1, PUS7, PMP22, MSRB3, LDB3, MAP9, ITSN1, NDFIP1, ARHGEF25, MOCS1, HECTD2, ISLR, EBF2, BMERB1, NME2, RUFY2, TEAD2, CTNNBL1, COL5A3, ZNF704, SDC2, GRIP2, ANTXR1, PKD2, SMTN, AMOTL2, ADGRF5, PHLPP1, ZNF532, SMIM12, SYDE1, PPP2R5A, PDGFC, COX14, PIP5K1B, CFI, RBMS3, SUN1, CLMN, HNRNPR, COL6A2, COMT, VPS28, VGLL3, EGFL6, EXOC6B, KCNQ3, EPHX1, ITGA8, RWDD1, H2AJ, RRAS, CD163L1, GABBR1, KHDRBS3, FHL1, TMOD1, GRAMD2B, SLC25A4, SLC12A4, MYH11, AKAP1, REEP1, JAG1, ITGAV, TGFB3, MAGI1, DENND2B, MUSTN1, IFT52, AIG1, CLTCL1, RBMS2, NME4, GRID1, ADGRB3, AOPEP, TCF4, SLC35F1, SPTSSA, MAP4K3, ENTPD1, ZEB2, THBS1, NARS1, ZFYVE9, LINGO1, MICAL2, IFT81, NFIB, DDX17, OXR1, COL3A1, CNTLN, ENDOD1, DAPK3, CTNND1, DNAJC10, ITGA1, UBXN2A, FEZ1, ZNF580, PRKACA, MTARC2, PACSIN2, DIXDC1, LHFPL6, TNRC6C, MBNL2, MARK1, HRC, NFASC, CHD4, TPPP3, MAGED2, MRGPRF, KIF13A, CSF1R, RHOQ, DGKB, DCLK2, CAMK1, PPP1R12B, HMGN2, C3orf70, OAT, MYO9A, HECTD4, PNISR, MEIS3, TULP3, DHX29, SLC38A11, PLCE1, SNED1, CDC42EP1, HEPH, B3GALNT2, MYOF, EGR1, SKP1, REV3L, FANCC, WWC2, SVIL, RGS6, SENP6, ZNF618, NAV2, GSTM3, GSN, PCDH1, PTEN, FADS3, OLFM2, LAMB2, SORBS2, COL27A1, SPEN, CD59, MXRA8, PLPP1, NME3, TTC28, ITGB1BP1, GNB4, MGMT, ACKR3, TANC1, SCARB2, MAP4K4, NUPR1, NOTCH3, MRTFB, PAX3, COL1A2, PPFIBP1, ATXN2, LUC7L3, EHD2, ANO10, LARGE1, KIDINS220, FERMT2, INF2, MKLN1, PJA2, ZNF248, PBX1, STX18, OSBPL5, MLH3, MAP3K7CL, NECTIN3, USP47, MAP3K20, EDNRA, CRTAP, MTURN, PDE3A, AMPH, LTBP3, PHACTR4, SEC31A, IL34, RNF150, FRMD3, ARHGAP1, SPRY2, FMOD, LNPK, SMOC2, RNF144A, DOK6, EIF5B, ASB13, ZBTB46, NRARP, PDE1C, MT-CO3, CDC50A, RAB20, RUSC1, PTPRK, APH1B, OTUD7B, TMEM51, NHERF2, MT-ND3, EHBP1, DOCK1, SOX6, RBMS1, UFSP2, ZNF638, MT-ATP6, PLXDC1, AHCYL1, AP2M1, TCEAL3, MTHFD2, CIRBP, PTPN3, ARHGAP6, TRIM44, KIF5B, CAVIN3, ADAP2, CD63, MICAL1, PCBP2, ATP1B2, CPM, DTX3, METRN, DDX39B, DYNC1H1, APCDD1, FADS1, FXYD6, ARID5B, MAPK10, ST6GALNAC6, MGP, ITPRIPL2, C1orf54, ADAMTS10, CEP126, ASAP1, TMC4, HNRNPH3, SSBP3, ACTN4, PTP4A3, IGFBP5, DPY19L2, HYCC1, CDC14B, DTWD1, AP3S1, PMEPA1, BCAS3, PHF14, NR3C2, PALLD, FBXO17, MINDY4, CSRNP3, CDC42BPB, PDZRN3, PRICKLE2, RAMP1, PPP1R12A, TMEM204, SNRNP70, RELL1, NOL3, TGFBI, MAP1B, ACTN1, SOX4, TTC7B, CTTN, MICU3, FBXL7, PNRC1, CISD1, HAPLN3, NR4A1, YBX3, HP1BP3, MT-CYB, BCAR3, DYNC1LI2, CALM2, ADISSP, MRPL34, STK38L, EFEMP2, CHST3, SELENBP1, CDH11, FAM193B, NFATC4, ZMYM4, PGF, IFITM3, LAMA3, RBFOX2, LRRC17, MYO1B, CLIP2, PHLDA3, POGZ, NAB1, CCDC102B, SUCLA2, CFAP36, LAPTM4B, CDK18, ARFIP1, GEM, MTMR2, MACF1, PELI2, PDE1A, CAMKK2, INVS, NRGN, BCAM, CRISPLD2, TOX2, PLK2, MRPL19, VCAM1, VEZF1, VSTM4, ARHGEF17, GSTA4, SPIRE1, MSRB2, CYBRD1, HSPB8, PLPPR4, CLSTN2, RARB, INAFM1, SMARCE1, PXDN, SMARCA1, SYNPO, NCKAP1, C2CD2, NGF, DNAJB4, GOLIM4, VWA8, COX4I2, PRKG1, NDUFB8, ICE1, ZNF10, ABHD2, HMGB1, ADCY5, FADS2, RASSF8, SNTA1, CCL2, UBA2, BMPR1A, NHSL2, MITF, CLOCK, THRA, GJA4, ARHGEF10, PRXL2C, DNM1L, TIMP3, FAM241A, PLCG2, UBE2E2, RAPH1, PDLIM2, ADCY6, TFPI, ATP5F1B, LBH, PTPRA, RDH5, CACNA2D3, CC2D2A, LMOD1, CALD1, TWIST1, SCCPDH, CYP7B1, HMGN3, NEURL1B, HDGFL3, GNAS, ACADVL, SGCE, CFDP1, CAP2, VAV2, CAMK2N1, NDUFA5, SEPTIN4, DLG2, PBX3, GLRX5, CEP57L1, RAB2A, PURA, SATB2, SNX7, MAML3, DIAPH2, ATG13, ADCY9, RAB34, SETBP1, SIVA1, MEF2D, PALM2AKAP2, ZBTB16, CNNM2, BSG, PRRX1, CRYZL1, KCNE4, DYNC2I1, POLD2, ZNF254, RABGAP1, COX7B, HEY2, RBM24, NPAS3, CRTC3, ZBTB4, SULF1, CAMLG, ENOX1, WDFY2, CNN3, ACTA2, MAP2, PLCL1, PLXND1, CAMK2G, RGL1, CNN1, SOBP, SEPTIN11, KLHDC8B, AGAP1, REEP3, SMG7, FAM110B, EFHD1, RABAC1, FBN1, AHR, SH3D19, MGST3, PAWR, COL14A1, LRCH2, DDAH1, AASS, EZH1, CCDC92, MOB2, ZNF503, MAPRE2, TPM4, VCL, IQCK, CDC42BPA, TNS2, NPHP3, EBF1, BARX1, SNX18, KLF9, CAMSAP2, AK3, GAREM1, DTNA, SELENOW, CAMK2D, RBP1, LAMA5, CRIP1, SPARCL1, GUCY1A1, SUSD5, SUSD2, TP53I11, TUSC1, RNF152, FAM228B, GPRC5B, ELOB, SPATS2L, TSPAN3, FAM168A, SPATA6, COX6C, AKAP12, PTPN12, CACNA2D1, ROR1, CD151, PLCB4, ABCC9, CLASP2, KNOP1, TRIQK, TLE1, TNRC6A, PLAC9, RHOJ, DYNLT3, TRAPPC2L, NXN, CAV1, HERC2, MPRIP, SSTR2, NT5DC2, CSPG4, FAT1, ZFHX3, SLC39A11, ATP5ME, HIPK2, CHN1, COPS6, HGF, GARRE1, ARMCX4, SACS, ZRANB2, ANGPT1, SSPN, DKK3, COL18A1, MYC, RERGL, GGT5, FBXL2, ADGRL3, TAGLN, TCAIM, CTSF, EPS8, GHR, NEXN, ASXL1, RAC1, PODXL2, PTPN14, FOXO3, RILPL1, HSPB2, KCTD1, BBS9, SGCB, SH3PXD2A, ZNF462, AVPR1A, BEX3, SCRN1, INPP5A, DCLK1, COX20, NUCKS1, LAMA4, RRAD, GLT8D2, ARL2, DUT, NEO1, DMWD, NDRG2, PTK2, CPLANE1, SORBS3, NUBPL, ZEB1, NMNAT2, SLCO1C1, BACH1, NFIA, DZIP1, TUBB6, ADCY3, SBF2, RHOB, EXT1, CUEDC2, IRAG1, ABTB1, SBDS, NGRN, U2SURP, A2M, MIMS2, NTN4, ESD, VPS54, SUDS3, MAP7D3, PPARG, PLA2G4C, HSDL2, EVA1C, SLC25A27, ERCC6L2, CZIB, AMOTL1, MTSS2, MT1M, ZNF423, ARHGEF10L, CTDSP2, SERTAD1, NDUFS6, PDLIM5, PICALM, RNASEH2C, LRRFIP2, MIPOL1, FARP1, WASF2, BST2, ARPC5, CD248, ANAPC11, MT-ND4, RYK, C1QTNF2, DYNLL1, GARNL3, CEP162, FBLIM1, FTO, LDB2, TRAF5, JAM3, PDE5A, TINAGL1, NID1, PKIG, TTLL7, S100A6, NNMT, PDZD2, ATF7, NSRP1, RNF180, DNAAF9, NACC2, CACNA1C, CLIC4, ATL3, CEP112, NDUFS5, TBC1D12, SLC6A1, PLEKHG2, EIF4G2, ITPR1, DOCK6, IMMP2L, MAGEF1, ROBO1, NIT2, EOGT, PRXL2A, ATP10A, BCAR1, PRELP, GALNT18, C1QTNF1, ACYP2, TMEM131L, TPM2, PARK7, LIMA1, HIGD1B, ATP1A2, BCL9L, TRPC1, GPR4, LTBR, TBX2, PHLDB1, SH3BGRL, FLNA, TMTC1, PDK4, NPTN, RGS7BP, ZNF358, COX6A1, CDKN1A, BCAP29, SLC20A2, FKBP4, SRP14, FAM13A, HOPX, CHCHD10, USP13, THOC2, PTPRG, SEMA6D, GLI3, STEAP4, LMNA, ATP2B4, OPHN1, C1orf198, JADE1, DCTN1, FRMD4A, AFAP1L2, HES4, ZCCHC14, ANKRD50, EEA1, SYNPO2, ADIRF, FARP2, COL4A2, FHL2, ARID5A, STXBP4, PTPRS, ECM2, RGL3, LOXL2, TNRC18, THY1, NT5C3B, RCSD1, GPR20, NF1, FAAP20, CTTNBP2, GNG12, PNMA1, IFI27L2, DEPP1, PDS5B, GPR176, PER3, EMP2, SPRY1, COL12A1, TPST1, ACACB, CDKN1C, MOB3B, ANKRD26, SERPING1, MXRA7, NDUFB4, SOD1, LCLAT1, CHSY1, CYTH3, DIP2C, FHL3, ESAM, CLEC11A, FHL5, RASAL2, DACT3, CASQ2, EDNRB, ISYNA1, ZNF22, EGFLAM, FILIP1, IER5L, TBCK, DVL3, FRZB, GPRC5C, WFDC1, RAP2A, UPF3B, SERPINI1, GRIN2A, PARD3B, CSRP1, CXCL12, PEAR1, TBX3, EPN2, CAB39L, GIPC1, STARD9, GADD45B, MMP16, PDLIM7, SGCA, SPECC1L, STOM, ADI1, GNA11, SIPA1L2, SON, DCBLD2, RTL8A, TRPC4, COL6A1, MYO1C, TNS1, JAK1, SLIRP, PLPP3, ZNF37A, HABP4, DSTN, ADCY1, PCGF5, ZC3H13, DPYSL2, CDS2, PLN, MRPL33, SLC38A2, ZNF280D, ATP6AP2, CCDC14, DLX5, EIF2B3, PARD3, COL1A1, BMPR2, ARL3, ANXA5, ANO6, S100A4, LONRF1, CFL2, BGN, SEPTIN2, LATS2, PGRMC1, VPS13D, AK1, ARL6IP4, ERBB4, MXI1, ADAMTS12, DGKG, UGGT2, LGALS3BP, GAS6, TACC1, DOCK7, MARVELD1, RUSC2, SPIN1, IGFBP7, COL5A1, SH3RF1, LAMC1, HSPB1, TRMT9B, DYNLRB1, TWSG1, HDAC5, DYNC1I1, MORF4L1, VIM, AAMDC, ARHGAP17, PWWP3A, KALRN, KAZN, DICER1, MRPL2, EMILIN1, PIGK, EXD3, ATP2A2, AXL, HSPA2, LGALS1, KANSL1L, STK3, WWC3, HACD1, CALU, RASL12, OLFML2A, IFITM1, NDUFB9, CACNA1D, EPAS1, RBM20, NRXN3, SYPL1, ARPC1A, ID4, RAPGEF2, ISCU, MYL9, PPP1R10, SSBP2, KCTD3, FILIP1L, PPP1R12C, SOS2, TEAD3, TRAK2, PTBP2, SNCG, NDUFA13, DCTN2, FAM20C, RARRES2, CTBP2, AKT3, ARHGEF11, RHOBTB3, PROCR, NDUFB7, YPEL2, MYO6, FAM162B, ZBTB20, SERPINF1, TUBA1A, PPM1L, DYNC2H1, PPP2R5E, CHLSN, AAMP, BTBD3, PARM1, SYNE1, GOLGB1, PIP4P2, MPZL1, CCN2, LPP, NR1H2, PRRT2, ADGRL2, PHLDA2, PRR16, WBP4, CYSTM1, KITLG, ZBTB10, CRIP2, AHNAK, TMTC3, KCTD10, ANGPT2, ITIH5, LRRC32, HEYL, PALMD, MAP4, CHURC1, C5orf24, PDLIM3, CAMTA1, PPFIA2, WDFY3, PPP2CB, COX5B, NQO2, KLHL29, REM1, H1-0, RPS27L, TP53INP2, TCEA2, LAMB1, BCL6, A4GALT, AKAP8L, SLC39A1, SMARCD3, CBX6, PHLDB2, MLF2, SGIP1, LZTS1, SMAD4, PLAGL1, ARID1B, PLS3, NHS, INPP4B, PYURF, TEAD1, IGFBP4, MAP1A, RBPMS, UGCG, CTNNA1, BBX, BLTP1, TRIP6, TRPC6, PTPN21, PHC2, SMYD4, TBC1D16, DLG5, PTCH2, GNAI1, SLC22A3, CEBPD, ARHGAP44, ROCK1, TMEM184B, WLS, ECE1, IL6ST, MACROD2, IFI27, ADAMTS4, NDUFB1, DAB2IP, RYR2, CRYAB, SEMA4B, BAHCC1, NUMA1, PRKAR2B, RAPGEF5, C1R, UNC13B, SCN3A, KANTR, C1orf21, PCDH18, GPX3, CHSY3, ILK, COL4A5, COX7A1, CD9, PEAK1, TRIM13, ZCCHC24, PDE8A, ACSS3, EVI5, PDCD5, HOOK3, TNS3, CDC42EP4, PPP1R14A, CYC1, KIRREL1, TJP1, SEC63, BMP1, TMEM38B, ITGB5, CCN4, SOCS3, ADH5, SYNM, MT-ATP8, CBX7, CTNNA3, KCNT2, GAMT, TGFB1I1, CUEDC1, SELENOM, TMEM165, PLSCR4, MRPL55, WTIP, CAV2, TIMP1, HYI, NCK2, NET1, UTRN, TDRP, ANXA6, YAP1, DDAH2, PDGFA, TIMP2, GUCY1A2, SOX5, UNC5C, NDUFS2, LIMS2, TBC1D1, SAV1, ITGA7, SYNE2, MT1E, EPB41L2, NDUFS1, MYO1D, KLHL42, PCNP, WWOX, ID3, HSPA1A, RASL11A, AR, MT-ND1, GPATCH8, NENF, OAZ2, ARGLU1, MRPL32, CBR4, LDLRAD3, DIPK1A, SPTBN1, RORA, ANKRD29, MAML2, FAM13C, DYNC1I2, APOLD1, SEM1, ZNF302, COL5A2, BCL7C, CIBAR1, CSNK1E, TMEM14C, GBP2, NFIC, ENPEP, SEPTIN7, SERPINH1, NRP1, PRRX2, SEPTIN8, HCFC1R1, MINDY2, ABI2, CTSO, MPDZ, ZMIZ1, THBD, FBXO9, SORBS1, COL4A1, NID2, TET1, KIAA1958, STRN3, TPM1, GINM1, GSC, MFAP4, ZYG11B, TCEAL8, SHPRH, ADRA2A, ARHGAP29, KIAA0040, CCDC80, COX7A2
